Gene lists read by software from the paper's tables and supplementary files (Rummagene). Names were converted to human gene symbols, whatever the organism studied; row order is not kept.

Genes (7): IL18 IL10 IL6 IL17A IL38 IL37 IL27
Column: fimmu-16-1694582.nxml-Table_2-Cytokines

Paper: PMC12665696
